Paper: PMC9785150
Source: Rummagene, which extracts columns of genes from supplementary tables. Genes are given as human symbols even where the study used another organism, and not in the table's order.

Column: ijms-23-16111.nxml--Gene
Caption: master mix (Thermo Fisher Scientific, Waltham, MA, USA). The primers used are listed in **Table 1**  Primer pairs for qPCRCD63CD82CXCL10FLOTGAPDHIL6MMP1MMP9TEKF5VIMZEB1E-CADN-CAD
Genes (11): CD63 CD82 CXCL10 F5 GAPDH IL6 MMP1 MMP9 TEK VIM ZEB1
